Paper: PMC12686428 (part 10 of 10)
Source: Rummagene, which extracts columns of genes from supplementary tables. Genes are given as human symbols even where the study used another organism, and not in the table's order.

Column: 12276_2025_1573_MOESM2_ESM.xls-Supplementary_Table_14-Unnamed_6
Genes (2417): A1CF, A2M, AADAC, AAK1, AAMDC, AASS, ABCA1, ABCA5, ABCA6, ABCB4, ABCC3, ABCC9, ABCD3, ABHD2, ABI1, ABI3, ABLIM3, ABRACL, ACAA1, ACAA2, ACACB, ACADM, ACAP1, ACAP2, ACAT1, ACAT2, ACBD3, ACLY, ACMSD, ACO1, ACOT13, ACOX1, ACOX2, ACP2, ACP5, ACSL1, ACSL3, ACSL5, ACSM2B, ACTB, ACTG1, ACTN1, ACTN4, ACTR10, ACTR2, ACTR3, ADAM10, ADD1, ADD3, ADGRA3, ADGRE5, ADGRG6, ADH1A, ADH1B, ADH1C, ADH4, ADI1, ADIPOR1, ADIPOR2, ADIRF, ADK, ADPGK, ADRM1, ADSS2, AFDN, AFF4, AFM, AFP, AGTRAP, AGXT, AGXT2, AHCYL1, AHNAK, AHR, AHSG, AIF1, AIG1, AIP, AK1, AKAP13, AKAP9, AKIRIN1, AKIRIN2, AKNA, AKR1B1, AKR1B10, AKR1C1, AKR1C2, AKR1C4, AKR1D1, AKR7A3, AKT2, ALAS1, ALB, ALDH1A1, ALDH1L1, ALDH2, ALDH7A1, ALDH9A1, ALDOA, ALDOB, ALG2, ALG5, ALKBH5, ALKBH7, ALOX5AP, AMBP, AMFR, ANAPC11, ANAPC5, ANG, ANGPTL3, ANGPTL4, ANKRD10, ANKRD11, ANKRD12, ANKRD28, ANKRD44, ANO1, ANP32A, ANP32B, ANP32E, ANTKMT, ANXA1, ANXA10, ANXA11, ANXA5, ANXA6, ANXA7, AOX1, AP1B1, AP1G1, AP1M1, AP1S2, AP2A1, AP2A2, AP2M1, AP2S1, AP3D1, AP3S1, APCS, API5, APLP2, APMAP, APOA1, APOA2, APOA5, APOB, APOBEC3C, APOBEC3G, APOC1, APOC2, APOC3, APOE, APOH, APOL1, APOM, APP, APPL1, APRT, AQP3, AQP9, AR, ARCN1, ARF3, ARF4, ARF5, ARFGAP2, ARG1, ARGLU1, ARHGAP30, ARHGAP35, ARHGAP45, ARHGDIA, ARHGDIB, ARHGEF1, ARID1A, ARID4A, ARID4B, ARID5A, ARIH2, ARL2, ARL2BP, ARL4A, ARL4C, ARL6IP1, ARL6IP4, ARL6IP5, ARL8B, ARMCX3, ARPC1B, ARPC2, ARPC4, ARPC5, ARPC5L, ARRB2, ARSD, ASAH1, ASGR1, ASGR2, ASPDH, ASS1, ATF4, ATF5, ATF6B, ATG12, ATM, ATOX1, ATP13A3, ATP1A1, ATP1B1, ATP1B3, ATP2A2, ATP2B1, ATP5F1B, ATP5F1C, ATP5F1D, ATP5IF1, ATP5MC1, ATP5MC2, ATP5MC3, ATP5ME, ATP5MF, ATP5MJ, ATP5MK, ATP5PB, ATP5PD, ATP5PF, ATP5PO, ATP6AP1, ATP6V0B, ATP6V0D1, ATP6V0E1, ATP6V1A, ATP6V1F, ATP6V1G1, ATRAID, ATRX, AUP1, AZGP1, AZI2, AZIN1, BAAT, BAG1, BAG6, BAX, BAZ1A, BAZ1B, BAZ2B, BBLN, BBX, BCAP29, BCAP31, BCHE, BCL7C, BCLAF1, BEX3, BHLHE40, BHMT, BIN1, BIN2, BIRC6, BKGD, BLCAP, BLOC1S1, BLOC1S2, BLOC1S6, BLVRB, BNIP2, BNIP3, BNIP3L, BOD1L1, BPNT2, BPTF, BRD2, BRD4, BRD7, BRI3, BRK1, BRMS1, BRWD1, BSDC1, BSG, BST2, BTG1, BTG2, BTN3A2, BUB3, BUD31, BZW1, C11orf58, C12orf57, C12orf75, C19orf53, C1QA, C1QB, C1QC, C1orf115, C1orf162, C1orf53, C1orf56, C2, C2orf72, C3, C4BPA, C4BPB, C5, C5orf24, C6, C8G, C9, CA2, CAB39, CACUL1, CALCOCO2, CALD1, CALHM6, CALM1, CALM3, CALR, CALU, CAMK2N1, CAND1, CANX, CAP1, CAPN1, CAPRIN1, CAPZA1, CAPZB, CARD16, CARD8, CASP4, CAST, CAVIN2, CBR1, CBX3, CBX5, CBX6, CCAR1, CCDC12, CCDC47, CCDC50, CCDC85B, CCL16, CCL3, CCL4, CCL5, CCM2, CCND3, CCNDBP1, CCNH, CCNI, CCNL1, CCNL2, CCNY, CCPG1, CCT2, CCT3, CCT4, CCT5, CCT6A, CCT7, CCT8, CD14, CD151, CD163, CD164, CD2, CD247, CD320, CD36, CD37, CD3D, CD3E, CD4, CD44, CD46, CD48, CD52, CD53, CD55, CD59, CD63, CD69, CD7, CD74, CD9, CD99, CDA, CDC37, CDC42, CDC42SE1, CDC42SE2, CDC50A, CDH2, CDHR5, CDIPT, CDK12, CDK5RAP3, CDKN1A, CDKN1B, CDO1, CDV3, CEBPB, CEBPD, CEBPZ, CELF1, CELF2, CEP350, CES1, CES2, CETN3, CFB, CFDP1, CFH, CFL1, CFLAR, CFP, CHCHD10, CHD1, CHD2, CHD4, CHD9, CHMP1B, CHMP3, CHMP4A, CHMP4B, CHN2, CHPT1, CHST12, CHTOP, CHURC1, CIAO2A, CIRBP, CISD1, CISD3, CITED2, CKLF, CLDN1, CLDND1, CLEC2B, CLEC2D, CLK1, CLNS1A, CLPTM1, CLPTM1L, CLTC, CLU, CLUH, CLYBL, CMAS, CMBL, CMC2, CMIP, CMPK1, CMTM3, CMTM6, CNBP, CNDP2, CNIH4, CNN2, CNOT1, CNOT6L, CNOT7, COA3, COA4, COL18A1, COMMD3, COMMD7, COMT, COPA, COPB1, COPE, COPG1, COPRS, COPS3, COPS6, COPS9, COQ8A, CORO1A, COTL1, COX17, COX20, COX5A, COX5B, COX6A1, COX6A2, COX6C, COX7A2, COX7A2L, COX7B, COX7C, COX8A, COXFA4, CPB2, CPD, CPEB4, CPM, CPN2, CPQ, CPS1, CPT1A, CREBL2, CREBRF, CREG1, CRELD2, CRIP1, CRIP2, CRTAP, CRYL1, CSDE1, CSK, CSKMT, CSNK1A1, CSNK2B, CSRNP1, CST3, CST7, CTBP1, CTBS, CTDSP1, CTDSP2, CTNNB1, CTNND1, CTSA, CTSB, CTSC, CTSD, CTSL, CTSS, CTSW, CTSZ, CUL3, CUL4A, CUTA, CUX1, CWC15, CWF19L2, CXADR, CXCL16, CXCL2, CXCR4, CXXC5, CYB5A, CYB5B, CYB5R3, CYBA, CYBC1, CYC1, CYLD, CYP20A1, CYP27A1, CYP2B6, CYP2C18, CYP2C9, CYP2E1, CYP3A4, CYP3A5, CYP4A22, CYP4F3, CYP4V2, CYP8B1, CYRIB, CYTH1, CYTIP, DAAM1, DAB2, DAD1, DAO, DARS1, DAZAP2, DBI, DBNL, DCAF8, DCK, DCXR, DDB1, DDT, DDX1, DDX17, DDX18, DDX21, DDX24, DDX39A, DDX3X, DDX5, DDX6, DECR1, DECR2, DEFB1, DEK, DENND10, DENND2D, DERL1, DERL2, DEXI, DGKZ, DGUOK, DHCR7, DHODH, DHRS3, DHRS4L2, DHTKD1, DHX30, DHX36, DIAPH1, DICER1, DLD, DLG1, DNAJA2, DNAJB9, DNAJC1, DNAJC12, DNAJC15, DNAJC19, DNAJC21, DNAJC3, DNAJC4, DNAJC7, DNASE1L3, DNPH1, DOK2, DPM3, DPYD, DPYSL2, DRAM2, DRAP1, DST, DSTN, DUS1L, DUSP1, DUSP2, DUSP6, DUT, DYNC1H1, DYNC1I2, DYNLL2, DYNLRB1, EBPL, ECH1, ECHDC2, ECHDC3, ECHS1, ECI2, EDF1, EEF1D, EEF2, EFCAB14, EFHD2, EFNA1, EFR3A, EGFL7, EGLN1, EGR1, EI24, EID1, EIF1AX, EIF1AY, EIF1B, EIF2AK1, EIF2S3, EIF3B, EIF3D, EIF3E, EIF3F, EIF3G, EIF3H, EIF3I, EIF3K, EIF3L, EIF4A2, EIF4A3, EIF4B, EIF4EBP2, EIF4G2, EIF4H, EIF5, EIF6, ELAVL1, ELF1, ELF2, ELL2, ELOC, ELOVL5, EMC10, EMC3, EMC6, EMC7, EMP3, ENDOG, ENG, ENO1, ENSA, ENTPD5, ENY2, EP300, EPHX1, EPN1, EPS15, ERBB3, ERBIN, ERGIC1, ERGIC3, ERICH1, ERLEC1, ERO1A, ERP29, ERP44, ESD, ESRRA, ETF1, ETFA, ETFB, ETFRF1, ETHE1, ETNK1, ETNK2, ETS2, EVI2A, EVI2B, EVL, EZR, F12, F2, F2R, F5, F9, FAAP20, FABP1, FAH, FAHD2A, FAM120A, FAM133B, FAM13A, FAM162A, FAM174C, FAM177A1, FAM20C, FAM3C, FAM89B, FAM8A1, FAM91A1, FASN, FBL, FBP1, FBXL15, FBXL5, FBXO21, FBXO7, FCGR3A, FCGRT, FCN3, FDFT1, FDPS, FDX1, FERMT3, FGA, FGB, FGFR1OP2, FGG, FGL1, FGL2, FGR, FH, FIBP, FIS1, FKBP11, FKBP1A, FKBP3, FKBP5, FKBP8, FLI1, FLNA, FLNB, FLOT1, FLOT2, FMNL1, FMO3, FNBP1, FNBP4, FNIP1, FNIP2, FNTA, FOS, FOSB, FOXN3, FOXO1, FOXO3, FOXP1, FPGS, FRMD4B, FSAF1, FUCA1, FUOM, FURIN, FUS, FXYD1, FXYD5, FYB1, FYN, G3BP1, G6PC1, GABPB1, GADD45A, GADD45B, GALE, GALNT1, GALNT2, GAMT, GANAB, GAPDH, GARRE1, GATM, GBE1, GBP1, GBP2, GC, GCA, GCAT, GCC2, GCDH, GCHFR, GCLC, GCSH, GDI2, GFM1, GGA1, GGCX, GGH, GHITM, GID8, GIMAP1, GIMAP2, GIMAP4, GIMAP7, GINM1, GJB1, GLDC, GLG1, GLIPR1, GLMP, GLOD4, GLRX5, GLYAT, GLYATL1, GLYR1, GMFG, GNAI3, GNAQ, GNAS, GNG11, GNG2, GNLY, GNMT, GNS, GOLGA2, GOLGA4, GOLGA7, GOLM2, GOLPH3, GOPC, GORASP2, GOSR1, GOT1, GPATCH8, GPBP1, GPI, GPR65, GPS1, GPSM3, GPT2, GPX1, GPX2, GPX3, GPX4, GRB2, GRHPR, GRINA, GRK2, GRN, GRPEL1, GRSF1, GSDMD, GSPT1, GSTA1, GSTA2, GSTK1, GSTO1, GSTP1, GSTZ1, GTF2A2, GTF2F1, GTF2H5, GTF2I, GTF3A, GUSB, GYG1, GYPC, GZMA, GZMH, GZMK, GZMM, H1-10, H2AJ, H2AZ1, H2AZ2, H3-3A, H4C3, H6PD, HAAO, HABP2, HACD3, HADH, HADHA, HAGH, HAMP, HAO1, HAO2, HAPSTR1, HAX1, HBA1, HBA2, HBB, HCLS1, HCST, HDAC1, HDAC2, HDDC2, HDGF, HDIP1, HDLBP, HEBP2, HECTD1, HELZ, HERC2, HERPUD1, HEXA, HEXB, HEXIM1, HGD, HIF1A, HIGD2A, HINT1, HINT2, HIPK2, HIPK3, HLA-A, HLA-B, HLA-C, HLA-DMA, HLA-DPA1, HLA-DPB1, HLA-DQB1, HLA-DRA, HLA-DRB1, HLA-DRB5, HLA-E, HLA-F, HLF, HM13, HMGA1, HMGB1, HMGB2, HMGB3, HMGCL, HMGCS1, HMGCS2, HMGN1, HMGN2, HMGN5, HMOX1, HNRNPA0, HNRNPA1, HNRNPA2B1, HNRNPA3, HNRNPAB, HNRNPC, HNRNPD, HNRNPDL, HNRNPF, HNRNPH1, HNRNPH2, HNRNPH3, HNRNPK, HNRNPL, HNRNPM, HNRNPR, HNRNPUL1, HOOK3, HOPX, HP, HP1BP3, HPCAL1, HPD, HPGD, HPR, HPS1, HPX, HRG, HSBP1, HSBP1L1, HSD11B1, HSD17B10, HSD17B12, HSD17B13, HSD17B14, HSD17B6, HSDL2, HSP90AA1, HSP90B1, HSPA1A, HSPA5, HSPA8, HSPD1, HSPE1, HSPG2, HTATIP2, HTRA1, HUWE1, IARS2, IBTK, ICAM2, ICAM3, ID1, ID2, ID3, IDH1, IDI1, IDNK, IDS, IER2, IER3IP1, IFI16, IFI27, IFI27L2, IFITM2, IFITM3, IFNAR1, IFNAR2, IFNGR1, IFNGR2, IFRD1, IGF1, IGF2R, IGFBP1, IGFBP2, IGFBP4, IGFBP7, IL10RB, IL1RAP, IL2RG, IL32, IL6R, ILF2, ILF3, ILK, IMMT, IMPDH2, INSIG1, INSR, INTS6, IPO7, IQGAP1, IQGAP2, IQSEC1, IREB2, IRF1, IRF2, IRF2BP2, IRF2BPL, IRS2, ISCA1, ISCU, ISG15, ISG20, ISOC2, IST1, ITCH, ITFG1, ITGA1, ITGB1, ITGB2, ITIH2, ITIH3, ITIH4, ITM2A, ITPR2, ITPRID2, ITSN2, IVNS1ABP, JADE1, JAK1, JCHAIN, JKAMP, JMJD1C, JPT1, JUN, JUNB, JUND, KARS1, KCTD12, KDELR1, KDELR2, KDM2A, KDM5A, KDSR, KGD4, KHDRBS1, KHSRP, KIAA2013, KIF1C, KIF22, KIF5B, KLF10, KLF13, KLF2, KLF3, KLF4, KLF6, KLF9, KLHDC3, KLKB1, KLRB1, KLRF1, KMT2A, KMT2C, KMT2E, KNG1, KPNA4, KPNA6, KPNB1, KRAS, KRT10, KRT18, KRT8, KRTCAP2, KTN1, KXD1, LAMP1, LAMTOR1, LAMTOR2, LAMTOR4, LAMTOR5, LAPTM4A, LARP1, LARP4, LASP1, LBR, LCAT, LCK, LCP1, LCP2, LDHA, LDHB, LDLR, LEAP2, LECT2, LENG8, LEPR, LEPROT, LGALS3, LGALS8, LGMN, LIMD2, LIMS1, LIPA, LIPC, LITAF, LLPH, LMAN1, LMAN2, LMBRD1, LMNA, LNPEP, LONP2, LPGAT1, LPIN1, LPIN2, LRP1, LRP10, LRPPRC, LRRC58, LRRFIP1, LSM1, LSM10, LSM14A, LSM2, LSM3, LSM5, LSM6, LSM7, LSM8, LSP1, LST1, LTA4H, LTAP1, LTB, LTBP3, LTBR, LUC7L2, LUC7L3, LY6E, LY96, LYAR, LYN, LYPLA1, LYZ, M6PR, MACF1, MACROH2A1, MAD2L2, MAF1, MAFB, MAGED1, MAGT1, MALSU1, MAN1A2, MAN2A1, MANF, MAOA, MAP2K2, MAP2K3, MAP3K11, MAP3K2, MAPK1, MAPK1IP1L, MAPRE1, MARCHF2, MARCHF6, MARCHF7, MARCKS, MARCKSL1, MARK3, MASP2, MAT1A, MAT2A, MAVS, MAX, MBD2, MBD4, MBL2, MBNL1, MBNL2, MBP, MCCC2, MCEE, MCFD2, MCL1, MDFIC, MDH1, MDM2, MDM4, MEAF6, MECP2, MED10, MED13, MED28, MEF2A, MEF2C, MESD, METTL26, METTL9, MFSD1, MGAT1, MGAT4B, MGMT, MGST1, MGST2, MIA3, MICU1, MIDN, MIER1, MIF, MIMS2, MKKS, MKNK2, MKRN1, MLF2, MLX, MLXIP, MLXIPL, MMAB, MMP24OS, MMUT, MOB1A, MOCS2, MORF4L1, MPC1, MPC2, MPDU1, MPG, MPHOSPH8, MPST, MRC1, MRPL12, MRPL14, MRPL16, MRPL20, MRPL27, MRPL34, MRPL37, MRPL40, MRPL41, MRPL46, MRPL52, MRPL54, MRPL9, MRPS15, MRPS16, MRPS18B, MRPS18C, MRPS33, MRPS5, MS4A6A, MS4A7, MSMO1, MSN, MSRB1, MST1, MT-ATP8, MT-ND4L, MT-ND5, MT-ND6, MT1A, MT1E, MT1F, MT1G, MT1H, MT1M, MT1X, MT2A, MTCH1, MTCH2, MTDH, MTHFS, MTIF3, MTLN, MTPN, MTSS1, MTTP, MVD, MXD4, MXI1, MYADM, MYCBP2, MYDGF, MYH9, MYL12A, MYLIP, MYLK, MYO1B, MYO1F, MZT2A, MZT2B, NAA38, NACA, NAMPT, NAP1L1, NAP1L4, NAPA, NARF, NASP, NAT2, NBDY, NBEAL1, NBR1, NCF1, NCK1, NCKAP1L, NCOA2, NCOA4, NCOR1, NDRG1, NDUFA1, NDUFA11, NDUFA12, NDUFA2, NDUFA5, NDUFA6, NDUFA8, NDUFAB1, NDUFAF8, NDUFB1, NDUFB10, NDUFB2, NDUFB3, NDUFB4, NDUFB5, NDUFB6, NDUFB8, NDUFB9, NDUFC1, NDUFC2, NDUFS1, NDUFS2, NDUFS4, NDUFS6, NDUFS8, NDUFV1, NDUFV2, NECTIN2, NELFE, NEU1, NFATC3, NFIA, NFIB, NFIC, NFKBIA, NHERF1, NHERF2, NHP2, NICOL1, NID1, NIPBL, NIT2, NKG7, NKTR, NME1, NME3, NME4, NMT1, NNMT, NNT, NOP53, NOP56, NOSIP, NPC2, NPM1, NPTN, NQO2, NR0B2, NR1I3, NR2F6, NR3C1, NR4A2, NRBP1, NRDC, NSD1, NSD3, NT5C, NTHL1, NUB1, NUCB1, NUCKS1, NUCLEOLIN, NUDC, NUDT21, NUDT3, NUDT4, NUFIP2, NUMB, NUP214, NUP50, NUPR1, NUS1, OAZ1, OCIAD1, ODF2L, OGA, OGFR, OGT, OPTN, ORM1, ORM2, ORMDL1, OS9, OSBP, OSBPL8, OSBPL9, OSTC, OSTF1, OTC, OXA1L, P4HB, PABPC4, PABPN1, PAFAH1B2, PAH, PAK2, PALMD, PAPOLA, PARK7, PARP1, PARP14, PBLD, PBRM1, PC, PCBD1, PCBP1, PCF11, PCGF5, PCK1, PCK2, PCMTD1, PCNP, PCSK6, PCSK7, PDAP1, PDCD5, PDCD6, PDHA1, PDIA3, PDK4, PDLIM1, PDLIM5, PDPK1, PDS5A, PDXDC1, PDXK, PEBP1, PECAM1, PEPD, PER1, PET100, PEX16, PEX2, PFDN5, PFDN6, PFKL, PFN1, PGAM1, PGD, PGK1, PGLS, PGPEP1, PGRMC1, PGRMC2, PHACTR4, PHB2, PHC2, PHF14, PHF20, PHF20L1, PHF3, PHIP, PHKB, PHPT1, PHYH, PHYHD1, PIAS1, PICALM, PIGT, PIK3AP1, PIK3C2A, PIK3IP1, PIK3R1, PILRB, PIM1, PIM3, PIN4, PIP4K2A, PIPOX, PITHD1, PKM, PKN1, PLA2G2A, PLAAT3, PLAAT4, PLAC8, PLCG2, PLCXD2, PLD3, PLEC, PLEK, PLEKHJ1, PLGLB2, PLIN2, PLIN5, PLP2, PLPP1, PLPP3, PNISR, PNKD, PNN, PNPLA2, PNRC1, PNRC2, POGZ, POLR1D, POLR1H, POLR2B, POLR2E, POLR2G, POLR2I, POLR2J, POLR2J3, POLR2L, POLR3GL, PON1, PON3, PPA1, PPDPF, PPIA, PPIF, PPIG, PPM1A, PPM1B, PPM1G, PPP1CA, PPP1CB, PPP1CC, PPP1R10, PPP1R11, PPP1R14B, PPP1R15A, PPP1R15B, PPP1R16A, PPP1R18, PPP1R1A, PPP1R2, PPP1R3B, PPP2CA, PPP2CB, PPP2R1B, PPP2R2A, PPP2R5A, PPP2R5C, PPP2R5E, PPP3CA, PPP4C, PPP4R2, PPP4R3A, PPP4R3B, PPP6C, PPT1, PQBP1, PRAP1, PRCP, PRDX1, PRDX2, PRDX3, PRDX4, PRDX6, PRF1, PRKAA1, PRKAR1A, PRKAR2A, PRKCB, PRKCH, PRKCSH, PRKDC, PRMT1, PRMT2, PRNP, PROS1, PROX1, PRP4K, PRPF38A, PRPF38B, PRPF40A, PRPF6, PRPF8, PRR13, PRSS23, PRXL2A, PSAP, PSIP1, PSMA2, PSMA4, PSMA7, PSMB1, PSMB10, PSMB2, PSMB3, PSMB4, PSMB6, PSMB7, PSMB8, PSMB9, PSMC6, PSMD11, PSMD12, PSMD13, PSMD2, PSMD9, PSME1, PSME2, PSMF1, PTBP3, PTDSS1, PTEN, PTGES3, PTGR1, PTK2B, PTMS, PTP4A2, PTPA, PTPN1, PTPN11, PTPN12, PTPN2, PTPN6, PTPRA, PTPRB, PTPRC, PTPRF, PTS, PTTG1IP, PUF60, PUM2, PURA, PXMP2, PYCARD, PYURF, QDPR, QKI, QPRT, RAB10, RAB11A, RAB11B, RAB13, RAB18, RAB1B, RAB21, RAB2A, RAB4A, RAB5B, RAB5C, RAB5IF, RAB6A, RAB7A, RAB8A, RABAC1, RAC2, RACK1, RAD21, RAD23A, RAD23B, RAF1, RALBP1, RALY, RAMP3, RAP1A, RAP1B, RAP2B, RAPH1, RARRES2, RASGEF1B, RASSF7, RB1, RB1CC1, RBBP6, RBBP7, RBCK1, RBKS, RBL2, RBM17, RBM23, RBM25, RBM26, RBM3, RBM39, RBM47, RBM5, RBM6, RBM8A, RBMS1, RBMX, RBP4, RBP5, RBP7, RBPJ, RBX1, RC3H1, RCL1, RCN1, RCN2, RCSD1, RDH11, RDX, REEP5, REL, RERE, RESF1, RETREG1, RETREG2, RGN, RGS1, RGS10, RGS2, RHBDD2, RHEB, RHOA, RHOB, RHOC, RHOG, RICTOR, RIDA, RIOK3, RIPOR2, RMND5A, RNASE1, RNASE6, RND3, RNF10, RNF11, RNF115, RNF126, RNF13, RNF145, RNF149, RNF167, RNF187, RNF213, RNH1, RNMT, RNPEPL1, RNPS1, RO60, ROCK1, RORA, RPA2, RPAIN, RPF2, RPL14, RPL17, RPL18, RPL22L1, RPL26L1, RPL28, RPL36, RPL36A, RPL36AL, RPL4, RPL7, RPL8, RPN1, RPRD1B, RPS10, RPS19BP1, RPS21, RPS3, RPS4X, RPS4Y1, RPS6KA3, RPSA, RREB1, RRP7A, RSBN1L, RSF1, RSL1D1, RSL24D1, RSRC2, RSRP1, RSU1, RTCB, RTF1, RTF2, RTN3, RTP3, RWDD1, RXRA, S100A10, S100A11, S100A13, S100A4, S100A6, S100A8, S100A9, SAA2, SAA4, SAMHD1, SAP18, SAR1A, SAR1B, SARDH, SAT2, SC5D, SCAMP2, SCAND1, SCARB1, SCARB2, SCD, SCP2, SDC1, SDC4, SDCBP, SDF2, SDF2L1, SDF4, SDHA, SDHAF3, SDHB, SDHC, SDS, SEC11A, SEC14L1, SEC22B, SEC23A, SEC24D, SEC31A, SEC61A1, SEC61B, SEC63, SECISBP2, SEL1L, SELENBP1, SELENOP, SELENOT, SELENOW, SENP6, SEPTIN11, SEPTIN6, SEPTIN7, SEPTIN9, SERINC1, SERINC3, SERINC5, SERP1, SERPINA1, SERPINA10, SERPINA11, SERPINA5, SERPINC1, SERPIND1, SERPINF1, SERPINF2, SERPING1, SET, SETD5, SETD7, SETD9, SETX, SF3B1, SF3B2, SF3B5, SF3B6, SFPQ, SFT2D1, SFT2D2, SGK1, SH3BGRL, SH3BGRL3, SH3BP5, SH3KBP1, SH3PXD2A, SHC1, SHFL, SHISA5, SHKBP1, SHMT1, SHMT2, SHOC2, SIAH2, SIGIRR, SIGMAR1, SIPA1, SIVA1, SKAP1, SKAP2, SKIL, SKP1, SLA, SLC13A5, SLC20A1, SLC22A1, SLC22A7, SLC23A2, SLC25A1, SLC25A13, SLC25A25, SLC25A3, SLC25A37, SLC25A4, SLC27A2, SLC27A5, SLC2A3, SLC2A4RG, SLC33A1, SLC35B1, SLC37A4, SLC38A10, SLC38A2, SLC38A4, SLC39A14, SLC39A9, SLC3A2, SLC40A1, SLC44A1, SLC7A2, SLCO2B1, SLFN5, SLIRP, SMAD2, SMAP2, SMARCA2, SMARCA5, SMARCD2, SMARCE1, SMC1A, SMC3, SMCHD1, SMCO4, SMG1, SMIM12, SMIM14, SMIM19, SMIM26, SMIM7, SMLR1, SMPD1, SMPDL3A, SMS, SNAP23, SND1, SNF8, SNRNP200, SNRNP27, SNRNP70, SNRPB, SNRPD2, SNRPG, SNRPN, SNU13, SNX17, SNX2, SNX3, SNX5, SOCS3, SOD1, SON, SORBS2, SORL1, SP100, SPATS2L, SPCS2, SPCS3, SPG21, SPG7, SPINK1, SPP2, SPRYD4, SPSB3, SPTAN1, SPTBN1, SQOR, SQSTM1, SRD5A1, SREBF1, SRGN, SRI, SRM, SRP14, SRP54, SRP72, SRP9, SRPRA, SRPRB, SRRM2, SRSF10, SRSF11, SRSF2, SRSF3, SRSF4, SRSF5, SRSF6, SRSF7, SRSF8, SRSF9, SSBP1, SSBP3, SSH2, SSR1, SSR2, SSR4, ST13, ST3GAL1, ST6GAL1, STAB1, STAG2, STARD10, STARD3NL, STARD7, STAT1, STAT2, STAT3, STAU1, STAU2, STK17A, STK17B, STK24, STMN1, STOM, STRAP, STT3B, STUB1, STX10, STX16, STXBP2, SUB1, SUCLG1, SUGT1, SULT1A1, SULT1A2, SULT2A1, SUMF2, SUMO2, SUMO3, SUN2, SUPT16H, SUPT4H1, SURF1, SUZ12, SVBP, SYF2, SYNCRIP, SYNE2, SYNRG, SYPL1, SYVN1, SZRD1, TACC1, TAF11, TAF15, TAF1D, TAF7, TAGLN2, TANK, TAP1, TARDBP, TAT, TBC1D10C, TBCA, TBCB, TBL1XR1, TCAF1, TCEA3, TCEAL4, TCEAL9, TCF25, TCF4, TCF7L2, TCIRG1, TCP1, TDG, TDO2, TECR, TERF2IP, TES, TEX264, TF, TFDP1, TFPI, TFRC, TGFB1, TGFBI, TGFBR2, TGFBR3, TGM2, TGOLN2, THOC2, THRAP3, THRSP, TIMM13, TIMM8B, TIMP1, TIMP2, TJP2, TK2, TKT, TLE1, TLE4, TLE5, TLK1, TM2D1, TM2D3, TM4SF1, TM7SF3, TM9SF2, TM9SF3, TMA7, TMBIM1, TMBIM6, TMCO1, TMED10, TMED2, TMED4, TMED5, TMED7, TMED9, TMEM106B, TMEM109, TMEM120A, TMEM123, TMEM126B, TMEM141, TMEM147, TMEM14B, TMEM14C, TMEM160, TMEM165, TMEM176A, TMEM176B, TMEM183A, TMEM192, TMEM219, TMEM220, TMEM230, TMEM243, TMEM248, TMEM256, TMEM33, TMEM50A, TMEM50B, TMEM59, TMEM87A, TMEM9B, TMPO, TMPRSS6, TMSB10, TMSB4X, TMT1A, TMX1, TMX4, TNFAIP3, TNFAIP8, TNFRSF14, TNFRSF1A, TNFRSF1B, TNIP1, TNPO1, TNRC6A, TNRC6B, TOB1, TOMM20, TOP1, TOP2B, TOR1AIP2, TOX4, TPD52, TPM3, TPM4, TPP1, TPST2, TRA2A, TRA2B, TRAPPC3, TRAPPC6A, TRIB1, TRIM28, TRIM33, TRIM38, TRIM44, TRIP12, TRIR, TRMT112, TSC22D3, TSC22D4, TSHZ2, TSKU, TSN, TSPAN4, TSPO, TSPYL1, TSR3, TSSC4, TST, TTC14, TTC17, TTC19, TTC3, TTC36, TTC38, TTC39C, TTR, TUBA1A, TUBA1B, TUBA4A, TUBB, TUFM, TUT4, TUT7, TWF2, TXN, TXNDC12, TXNDC15, TXNDC17, TXNIP, TXNL4A, TXNRD1, TYMP, TYROBP, TZMP1, UAP1, UBA1, UBALD2, UBB, UBC, UBE2A, UBE2D2, UBE2D3, UBE2E1, UBE2G1, UBE2G2, UBE2H, UBE2I, UBE2J1, UBE2Q1, UBE2R2, UBE3A, UBL5, UBQLN1, UBR4, UBXN1, UBXN4, UBXN6, UCP2, UFL1, UFM1, UGT2B10, UGT2B4, UGT2B7, UPF2, UPP1, UQCR10, UQCR11, UQCRB, UQCRC1, UQCRFS1, UQCRQ, UROS, USF2, USP15, USP16, USP22, USP34, USP47, USP8, USP9X, UTRN, UXT, VAMP3, VAMP5, VAMP8, VAPA, VASP, VCP, VDAC2, VDAC3, VIM, VKORC1, VMP1, VOPP1, VPS25, VPS26A, VPS28, VPS29, VPS35, VPS4B, VPS51, VSIR, VTN, WAC, WAS, WASF2, WDR1, WDR26, WDR74, WEE1, WIPF1, WIPI2, WNK1, WSB1, WTAP, WWP1, XBP1, XPO1, XRCC6, XRN1, XRN2, YBX3, YIPF3, YIPF4, YIPF5, YIPF6, YME1L1, YPEL3, YPEL5, YTHDF2, YTHDF3, YWHAB, YWHAE, YWHAG, YWHAH, YWHAQ, YWHAZ, YY1, ZBED11, ZBTB16, ZBTB20, ZBTB38, ZC3H11A, ZC3H13, ZC3HAV1, ZCCHC9, ZEB2, ZFAND3, ZFP36, ZFP36L1, ZFP36L2, ZKSCAN1, ZMAT2, ZMPSTE24, ZMYM2, ZNF106, ZNF148, ZNF207, ZNF638, ZNF652, ZNF655, ZNF706, ZNF770, ZNF90, ZNHIT1, ZRANB2, ZYG11B, ZYX
